Source: Rummagene, which extracts columns of genes from supplementary tables. Genes are given as human symbols even where the study used another organism, and not in the table's order.

Genes (19): DNA2, FEN1, FTH1, GAPDH, LIG1, MCM2, MCM3, MCM4, MCM5, MCM6, MCM7, PCNA, POLA1, POLD1, POLD3, POLE2, PRIM1, RNASEH2B, RPA1
Column: Table_1.docx-1-Gene
Caption: cancers and the characteristics including tumor stages and ages of patients are shown in **Supplemental Table S1**  Click here for additional data file

Paper: PMC8141798
